Paper: PMC5653675
Gene lists read by software from the paper's tables and supplementary files (Rummagene). Names were converted to human gene symbols, whatever the organism studied; row order is not kept.

Column: 41467_2017_1015_MOESM3_ESM.xlsx-GONH2_Transcripts_Monocytes-Unnamed_7
Caption: portray of the interaction between nanomaterials and immune cells, we used the Illumina Beadchip HumanHT-1**2**  Supplementary Data 2
Genes (937): ABCB10 ABCC4 ABCE1 ABI2 ACOT7 ADA2 ADM ADO ADSS2 AFG2B AGTRAP AHNAK AIG1 AKR1B1 ALAS1 ALCAM ALDH2 ALDOA ALG13 AMOT AMY1B ANAPC10 ANKLE1 ANKRD49 ANXA2 ANXA8 AP1S2 APBA3 ARHGAP15 ARHGAP30 ARHGEF2 ARHGEF3 ARID4B ARK2C ARL4A ARL4C ARL6IP6 ARMH3 ARPC4 ARRB2 ARV1 ASF1A ASF1B ATG7 ATP23 ATP2A2 ATP2B4 ATP5ME ATP5MF ATP5PB ATP5PF ATP6AP1 ATP6V0C ATP6V1G1 AUH AZI2 B3GALNT1 B4GALT3 B4GALT5 BACC1 BARD1 BCAP29 BCKDHA BCKDHB BCKDK BCL3 BCL6 BCLAF1 BEND5 BET1 BEX1 BIRC3 BMI1 BMP8B BNIP2 BOLA3 BORCS7 BRIX1 BST2 BTG2 BUB1 C18orf21 C1orf54 C2orf76 C3AR1 C6orf47 C9orf85 CA2 CABLES2 CACNA2D3 CACNA2D4 CAP2 CARD19 CAT CBL CBR3 CBX2 CCDC59 CCDC90B CCDC91 CCL2 CCL20 CCL3 CCL3L1 CCL3L3 CCL4L1 CCL4L2 CCL5 CCND3 CCNE1 CCNE2 CCNG1 CCR2 CCT6A CCT6B CD14 CD151 CD163L1 CD1D CD276 CD40 CD44 CD53 CD63 CD70 CD74 CD83 CDC5L CDCA5 CDK2 CDK7 CDKN1A CDT1 CEACAM6 CEBPA CEBPZ CENPN CEP63 CFAP298 CFAP36 CFAP68 CFL1 CHAF1B CHKA CHMP1A CHST1 CHST13 CIAO2A CIC CILK1 CIMAP1B CIRSR CKB CKS2 CLCN6 CLIC1 CLK3 CLSTN1 CMIP CMTM3 CNN2 CNPY3 CNTNAP1 COL9A2 COMMD10 COMMD6 COMMD8 COPS4 CORO1A COX7B COX7C COXFA4 CPM CPNE1 CRBN CSF1R CSNK2A2 CSNK2B CSTB CTSB CTSH CWC15 CWF19L2 CX3CR1 CXCL10 CXCL8 CYBB CYC1 CYFIP1 CYP1B1 CYTH4 DACH1 DAPP1 DCANP1 DCTN2 DDB2 DDIAS DDX11 DDX18 DDX52 DEDD2 DEFB1 DENND3 DENND5A DENR DEPDC1 DHRS3 DLD DLGAP5 DLL1 DMAC2 DNAH14 DNAJC10 DPM1 DPYSL2 DTWD1 DTX2 DYNC2LI1 DYNLL1 E2F2 E2F7 EAF2 EBAG9 EBF3 EBI3 EBP ECM1 ECT2 EEF1E1 EHBP1L1 EIF1AY EIF2A EIF2AK2 EIF3J EIF3M EIF4G3 ELANE ELOVL5 EMB EMP3 ENO2 ENY2 EPAS1 EPSTI1 ERGIC2 ETFB ETFRF1 ETS2 ETV5 EZR F8A1 FADS1 FADS2 FANCE FANCG FASTKD3 FBP1 FBXL3 FBXO15 FCER1G FCGR1A FERMT3 FEZ1 FGD2 FGR FHL1 FKBP15 FLII FLNB FLT3 FNTA FOXJ2 FRG1 FSAF1 FSCN1 FTH1 FUT7 FYB1 FYTTD1 GAB2 GAPDH GAPT GAR1 GBP2 GDI1 GFI1 GFM1 GHRL GK GLO1 GLRX GMFB GNA15 GNB2 GNL2 GPI GPN3 GPR160 GPR18 GPSM3 GRPEL2 GSTM2 GSTP1 GTF2A2 GTF2F2 GTF2H1 GTF2H3 GTF2H5 HACL2 HAT1 HAUS4 HAVCR2 HCK HCLS1 HCST HDAC2 HDAC8 HDDC2 HDHD5 HEBP2 HEXB HFE HIBCH HIP1 HK1 HK2 HLA-B HLA-DRA HLA-DRB1 HLA-DRB4 HLA-F HLTF HLX HNRNPL HPCAL1 HROB HS3ST1 HSP90AA1 HSPA4 HSPB1 HSPH1 HYAL3 ICAM2 ID1 ID2 ID3 IER3 IER5 IFI27 IFIH1 IFITM1 IFITM2 IFITM3 IFT74 IGFBP3 IL10 IL10RA IL10RB IL1B IL23A IL4I1 IMPA1 ING3 INPP5D INTS12 INTS8 IRAG2 IRAK1BP1 IRAK2 IRF7 IRF8 IRF9 IRX1 ISG15 ITGA5 ITGAE ITGAL ITGAX ITGB2 ITGB5 ITM2A ITPKA ITPR3 ITPRIP JOSD1 JUN JUNB JUND KANK1 KATNAL1 KCNMB1 KCNN4 KCNS3 KHDRBS3 KIAA1143 KIAA1586 KIF18A KIFC1 KLF2 KLF6 KLHDC3 KLHL36 KLHL5 KRCC1 KTN1 LAIR2 LAMP2 LARS1 LCP1 LGALS1 LHX2 LILRA2 LIPT1 LMNA LMO4 LONRF1 LPXN LRP10 LRSAM1 LSM5 LSM8 LST1 LTB LTC4S LY6E LY86 LYAR LYN LYPLAL1 MAD2L2 MAFB MAK16 MAP1B MAP1LC3A MAP2K1 MAP4K2 MAP7D1 MAPK3 MAPK7 MBIP MBLAC2 MBOAT1 MBOAT7 MCFD2 MCM5 MCOLN2 MCTP1 MCUB ME1 MED7 METRNL METTL5 MGAT1 MGAT4B MIX23 MMP9 MNDA MOV10 MPHOSPH6 MPP1 MRPL1 MRPL19 MRPL3 MRPL32 MRPL35 MRPL48 MRPL50 MRPL58 MRPS17 MRPS18C MRPS31 MRS2 MS4A3 MS4A6A MSN MT1A MT1E MT1F MT1G MT1H MT1X MT2A MTDH MTERF1 MTIF3 MTM1 MTMR11 MTMR14 MTRES1 MTREX MTX2 MVD MX1 MYADM MYC MYG1 MYL9 MZF1 NACA NACA2 NARS1 NARS2 NBN NCALD NCAM2 NCF1 NDC80 NDRG1 NDUFA12 NDUFA2 NDUFAF2 NDUFB3 NDUFB5 NDUFS4 NECAP2 NECTIN2 NEMP1 NENF NEU1 NFATC2IP NFE2L1 NFE2L3 NFKB1 NFKB2 NFKBIA NFKBIE NFKBIZ NFX1 NIBAN1 NIBAN2 NKD2 NKG7 NOC3L NOD2 NOP58 NRGN NRIP3 NRM NSA2 NSDHL NT5C NUCB2 NUDT9 NUF2 NUP188 NUP35 NUP62 NXF3 NXT2 OAS1 OAS2 OAS3 OFD1 OGDH OLIG1 OLIG2 OMA1 OPTN ORM1 OSBP2 OSTC OSTM1 P2RX4 P2RX7 PAK1 PAK1IP1 PAK4 PAQR3 PAQR4 PARN PARP10 PARP14 PARVG PCK2 PCNT PCOLCE2 PDCD2 PDE4C PDE7B PDGFD PEA15 PECAM1 PEX13 PFKFB4 PGAM1 PHACTR1 PHF13 PHF19 PHLPP1 PIBF1 PIGK PIH1D1 PIK3CB PIN1 PIR PKMYT1 PLA2G4C PLAC8 PLAUR PLEK PLEKHO1 PLIN2 PLOD1 PLOD2 PLP2 PLPPR3 PLS3 PMM1 PNCK PNKD PNO1 PNRC2 POFUT4 POLA1 POLA2 POLG2 POLR1C POTEE PPA2 PPCS PPIG PPP1R15A PPP4R3B PRAM1 PRKCB PRKCSH PRMT3 PRPF18 PRPF40A PRTN3 PSAP PSD4 PSMB9 PSMC3 PSMD14 PSTPIP2 PTK2B PTMS PTPN22 PTPN6 PTRH2 PUM2 PUM3 PUS3 PUS7 PUS7L QPCT QPRT RAB11FIP3 RAB27A RAB5A RAB7B RAB8A RABAC1 RAD23A RAD50 RAPGEF1 RASSF1 RASSF4 RB1CC1 RBIS RBM23 RBM34 RCAN1 RCN2 RCSD1 RDX REC8 RECQL4 RELB REXO2 RFTN1 RFWD3 RGS18 RGS2 RHBDF2 RHEX RHOC RHOG RIDA RIOK2 RIT1 RNASE2 RNASE3 RNASEH2B RNASEK RNF13 RNF144A RNF149 RNF167 RNF19B RNPEP RPA1 RPAP2 RPAP3 RPF2 RPL14 RPL23 RPL26 RPL31 RPL36AL RPL7 RPS27L RPS6KA1 RRAS RRM2 RRP15 RRS1 RSL24D1 RSRC1 RTN2 RTRAF S100A10 S100A8 S100A9 S100P SAC3D1 SACM1L SAMD11 SAMD9L SAP130 SCFD1 SCPEP1 SEC11C SEH1L SERF1B SERPINB10 SERPINB2 SERPINE2 SERTAD1 SESN3 SETDB2 SGCE SGIP1 SGK1 SGK3 SH2B3 SH3BGRL3 SHISA5 SHKBP1 SIRPA SLA SLAMF8 SLC11A1 SLC12A4 SLC15A3 SLC16A3 SLC20A1 SLC22A15 SLC27A2 SLC27A3 SLC2A3 SLC2A6 SLC39A1 SLC39A10 SLC44A1 SLC49A4 SLC6A8 SLC7A6 SLC7A7 SMARCE1 SNAP23 SNRPA SNRPB2 SNRPG SNX14 SNX8 SOCS2 SOD2 SORBS3 SORD SP1 SPA17 SPAG7 SPG21 SPI1 SPNS3 SPP1 SPSB3 SPTY2D1 SQSTM1 SRFBP1 SRP19 SRPK1 SSB ST3GAL1 STAT1 STAT2 STRADA STX5 STXBP3 SUPT3H SYT11 TACC1 TAF15 TAF1D TAF6L TAF9 TAGLN2 TALDO1 TAP1 TAPBP TATDN1 TAX1BP1 TBC1D10B TBCA TCEAL1 TCEAL4 TCF19 TEDC1 TERF1 TFAP2A TFRC TGFB1I1 TGFBI THOC7 TICAM1 TIMELESS TIMM8A TIMM9 TIMP1 TIMP3 TIPRL TK1 TLE5 TMED7 TMEM121B TMEM126A TMEM126B TMEM150A TMEM167A TMEM205 TMEM216 TMEM39B TMEM44 TMEM45A TMEM54 TMEM64 TMEM70 TMEM91 TMUB1 TNF TNFAIP3 TNFRSF21 TNIP1 TOMM5 TOP6BL TOR1A TP63 TPCN2 TPD52 TPK1 TPM3 TPM4 TPRKB TPT1 TRAF3IP3 TRIB1 TRIM46 TRIM9 TSEN2 TSLIG1 TSLIG2 TSLIG3A TTK TUBA1A TUBE1 TWF2 TWIST1 TXNDC9 TYMP UAP1 UBE2L6 UBE2M UBE2V2 UBLCP1 UCHL3 UCP2 UGT3A2 ULBP2 UPB1 UQCRB UQCRH USP11 USP16 USP37 USP38 USP49 USP8 UTS2 VIM WDR12 WDR43 WDR75 XAGE1A XAGE1B XPNPEP1 XPO6 XYLT2 YPEL1 ZBTB24 ZC3H12A ZC3H8 ZDHHC11 ZDHHC12 ZEB2 ZFAND1 ZFR ZMIZ2 ZMYM4 ZNF114 ZNF146 ZNF22 ZNF239 ZNF277 ZNF280D ZNF302 ZNF395 ZNF480 ZNF526 ZNF544 ZNF613 ZNF614 ZNF615 ZNF627 ZNF669 ZNF670 ZNF672 ZNF679 ZNF680 ZNF684 ZNF800 ZNHIT6 ZRANB2 ZSWIM4 ZUP1 ZYX

Column: 41467_2017_1015_MOESM2_ESM.xlsx-GONH2_Transcripts_T_cells-Unnamed_7
Caption: portray of the interaction between nanomaterials and immune cells, we used the Illumina Beadchip HumanHT-**1**  Supplementary Data 1
Genes (1090): AASDHPPT ABCC4 ABCE1 ABHD8 ACOT7 ACSL1 ACVRL1 ADAM15 ADAP2 ADAR ADGRL1 ADM ADPRS AFG2B AHNAK AIG1 AIRE AK3 AKAP7 ALAS1 ALCAM ALDH1L2 ALDH3B1 ALDOA ALDOC ALKBH6 ALKBH8 ALOX5 AMMECR1L AMY1A AMY1B AMY1C ANAPC10 ANKRD10 ANKRD13A ANKRD33 ANKRD49 ANO8 ANPEP ANXA1 ANXA2 ANXA5 AP1B1 AP1M1 AP1S2 APH1A APOC1 APOC2 APOOL ARAF ARF1 ARFGAP2 ARHGAP15 ARHGAP17 ARHGAP30 ARHGAP9 ARHGEF18 ARL4A ARMCX5 ARPC4 ARPC5 ARPP19 ARSB ARV1 ASCC2 ASF1A ASF1B ASNS ASNSD1 ATAD1 ATF4 ATF5 ATG12 ATG7 ATP13A1 ATP23 ATP5F1E ATP5IF1 ATP5ME ATP5MF ATP5PD ATP5PF ATP6AP1 ATP6V0A1 ATP6V0B ATP6V0C ATP8B3 ATXN3 AURKAIP1 AVL9 B4GALT1 B4GALT3 BASP1 BBS7 BCAP29 BCCIP BCKDHA BCKDK BCL3 BCL7B BFAR BIK BIRC2 BIRC3 BLM BLOC1S1 BLTP3A BLVRB BMP8B BNIP3L BOLA2 BOLA3 BRD2 BRIX1 BSCL2 BST2 BTAF1 BTG3 BTN2A1 BUD31 C18orf21 C1RL C21orf58 C2orf76 C4orf33 C5orf15 CAMK2G CAMKV CARD19 CARD9 CARS2 CAST CATSPER2 CBFB CBLL1 CBX3 CCDC106 CCDC112 CCDC138 CCDC34 CCDC59 CCDC86 CCDC90B CCDC91 CCDC93 CCL2 CCL3 CCL3L1 CCL3L3 CCL4L1 CCL4L2 CCL5 CCM2 CCND3 CCNG2 CCNH CCNI CCNK CCNL1 CCR2 CD14 CD151 CD1D CD3D CD40 CD44 CD53 CD58 CD63 CD74 CD83 CD99L2 CDC20 CDC37 CDC42SE2 CDK6 CDKN1A CDKN2D CDKN3 CDT1 CEBPA CENPK CENPN CEP350 CERKL CETN2 CETN3 CFAP36 CFAP68 CFDP1 CFL1 CHAF1B CHD6 CHKA CHLSN CHST13 CIAO2A CIAPIN1 CIBAR1 CIP2A CIRSR CISD1 CKAP2 CLIC1 CLIP1 CLK1 CLK3 CLPX CMTM8 CNOT3 CNOT8 COL9A2 COMMD6 COMMD8 COPS4 COPS7A CORO1A CORO1C COX7B COX7C COXFA4 CPNE3 CPSF1 CREG1 CRYBB2 CSDE1 CSE1L CSF1R CSNK1G1 CTNNAL1 CTSB CTSH CUL2 CUL4A CWC15 CWF19L2 CXCL10 CXCL8 CXXC5 CYP1B1 DAAM1 DAGLA DAGLB DAPP1 DBNL DBR1 DCAKD DCANP1 DCDC1 DCTN6 DCUN1D1 DCUN1D3 DCUN1D5 DDB1 DDIT4 DDX10 DDX19B DDX50 DDX59 DEFB1 DENND5A DENR DEXI DHFR2 DHRS9 DHX36 DKC1 DNAJC24 DNLZ DOC2A DOCK11 DPH3 DPM3 DPY30 DPYSL2 DSCC1 DTWD1 DTX3L DUSP1 DUSP12 DUSP3 DYNLRB1 DYRK2 E2F5 EAF1 EAF2 EBAG9 EBF3 ECM1 EEF1E1 EGR1 EHD1 EI24 EIF1AY EIF2A EIF2AK2 EIF2B5 EIF3CL EIF3F EIF5B EMILIN2 EMP3 ENY2 EP300 EPB41L3 EPSTI1 ERCC5 ERLIN2 ERMAP ESCO2 ESD ETFRF1 ETS2 ETV5 EXTL2 EZR F11R FABP5 FAM156B FAM53C FANCG FAT1 FBXO46 FCAR FCER1G FCGR1A FERMT3 FEZ1 FEZ2 FGD2 FGD3 FGGY FIBP FIRRM FKBP14 FLOT1 FLT3 FN3KRP FNDC3A FNIP1 FOS FRG1 FSAF1 FTH1 FUT6 FUT7 FXYD5 G6PD GAB2 GAL GAPDH GAPT GAS7 GCSH GET1 GFI1 GGCT GGPS1 GIMAP7 GJD3 GLCCI1 GLG1 GLMP GLO1 GLRX GLTP GNA13 GNL1 GNL2 GNL3 GNPTG GOLPH3L GON7 GORASP1 GPATCH4 GPR160 GPR162 GPT2 GRAMD1A GRIPAP1 GRN GRPEL1 GTF2A2 GTF2F2 GTF2H5 GTF2I GTF3A GTF3C2 HACD1 HACL2 HBEGF HCK HDAC4 HDDC2 HEATR1 HERC5 HES4 HFE HHEX HIBCH HIRIP3 HK2 HLA-B HLA-DMA HLA-DRB1 HLA-F HLA-G HLTF HMG20B HMGB2 HOXA10 HOXA13 HOXC4 HPCAL1 HPRT1 HPS6 HSDL2 HSF2 HSH2D HSPA13 HSPA4 HSPB1 ID1 ID2 ID3 IDH3G IER2 IFI35 IFI6 IFIH1 IFIT1 IFITM1 IFITM3 IFTAP IGBP1 IGF2BP2 IGF2R IGFBP4 IKZF1 IL10RB IL1B IL4I1 IMMT ING2 INHBE INO80E INTS1 INTS12 INTS15 INTS2 IPO7 IQGAP1 IRAK1BP1 IRAK2 IRAK3 IRF1 IRF2BP2 IRF7 IRF9 ISG15 ISG20L2 ITGAX ITGB2 ITGB5 ITM2A ITPRIPL2 JTB KANK1 KAT5 KCNN4 KEAP1 KGD4 KHSRP KIAA1143 KIF15 KIF20B KIF5B KLF2 KLHL28 KPNA4 KRCC1 KRR1 KTI12 LARP7 LBR LCP1 LEO1 LGALS1 LGALS3 LILRB1 LIN9 LMNA LPXN LRCH4 LRG1 LRRCC1 LRRFIP1 LRWD1 LSM3 LSM5 LST1 LTB LTC4S LTV1 LYAR LYL1 LYRM2 MACROH2A1 MAD2L1 MAFF MAN2B2 MATK MAZ MBD4 MBIP MBTD1 MCM3AP MCUB MED7 MEF2D METAP2 METTL5 MGAT1 MGMT MINDY3 MINPP1 MITD1 MIX23 MLKL MLLT11 MMP9 MND1 MNDA MNS1 MOAP1 MPHOSPH10 MRPL1 MRPL13 MRPL17 MRPL3 MRPL30 MRPL35 MRPL36 MRPL37 MRPL39 MRPL42 MRPL51 MRPS15 MRPS17 MRPS18C MRPS22 MRPS30 MRPS33 MRPS9 MS4A3 MSN MT1A MT1E MT1F MT1G MT1H MT1X MT2A MTCP1 MTFR1 MTHFD2 MTIF3 MTMR11 MTMR12 MTMR6 MTSS1 MUC1 MX1 MYADM MYCBP2 MYG1 MYL12A MYL9 MYO1G MYO3B NAB1 NAB2 NACA NACA2 NAE1 NAGK NAPEPLD NAPRT NBN NBPF14 NCAM2 NCF1 NCKIPSD NCOA3 NDST2 NDUFA1 NDUFA12 NDUFAB1 NDUFAF2 NDUFAF3 NDUFB2 NDUFB3 NDUFB6 NDUFC1 NDUFS4 NDUFS5 NDUFV2 NEIL3 NEU1 NFE2L1 NFE2L2 NFE2L3 NFIX NFKB1 NFKBIA NFKBIE NFKBIZ NFU1 NIBAN2 NIPA1 NIPSNAP2 NKAP NKD2 NMRAL1 NNT NOAZFP NOD2 NOL8 NOP56 NOP58 NOTCH1 NPTN NPTX1 NRBF2 NSA2 NSL1 NT5C NTAQ1 NUCB2 NUCKS1 NUCLEOLIN NUDC NUP62 OAF OAS1 OAS2 OAS3 OBI1 OGA OGT OLIG2 OSGEP P2RX4 P2RX7 P4HTM PA2G4 PAK1IP1 PAK3 PAQR4 PARP10 PARP14 PARP4 PARP9 PCDHB9 PCOLCE2 PDCD2 PDCD5 PEA15 PEBP1 PFDN6 PHAX PHF5A PHLPP1 PHRF1 PIBF1 PIGP PIGQ PIGY PIK3AP1 PIK3CG PILRB PINX1 PLA2G4C PLAA PLAC8 PLAUR PLEK PLEKHA2 PLOD1 PLOD3 PLP2 PLPPR3 PLS1 PMPCB PNN POLA2 POLR2F POLR3G POLR3GL POM121C POMGNT1 PPA1 PPCS PPHLN1 PPIG PPIL1 PPP2R1A PPP3CA PRAM1 PRDX2 PRIM1 PRKDC PRMT2 PRPF40A PRTN3 PSAP PSMA1 PSMA4 PSMD10 PSMD12 PSMD8 PSME4 PSMG4 PSPH PSRC1 PTBP1 PTGER4 PTOV1 PTPN6 PTPRF PTRH2 PUF60 PUM3 PUS7L QPRT QRSL1 R3HCC1 RAB27A RAB2A RAB7B RAD21 RAD51AP1 RAD51C RASAL3 RASL11A RASSF4 RASSF5 RBBP4 RBBP8 RBIS RBL1 RBM14 RBM17 RBMX2 RCBTB2 RCN2 RDH10 REC8 RELB RFC2 RHBDF2 RHOU RIDA RIOK2 RIPK4 RNASE2 RNASE3 RNF123 RNF144A RNF149 RNF181 RNF216 RNF24 RNH1 RNPEP RO60 ROBO3 ROPN1L RPA2 RPA3 RPF2 RPL10A RPL17 RPL22 RPL26 RPL26L1 RPL29 RPL34 RPL36 RPL36A RPL36AL RPL6 RPS24 RPS27 RPS27L RPS6KB2 RRAS RRP15 RSL24D1 RSRC1 RSRC2 RTN3 RTRAF RTTN RUSF1 RWDD1 RXRB RYBP S100A10 S100A6 SAC3D1 SACS SAFB SAR1A SAR1B SATL1 SCFD1 SCNM1 SCO2 SCOC SCPEP1 SCRIB SCYL1 SDAD1 SDCBP SDF4 SDHAF3 SDSL SEC11C SEC24A SEC62 SELENOW SEMA3E SEMA4B SERF1B SETDB2 SGK1 SGO2 SH3BGR SH3BGRL3 SH3GL1 SHCBP1 SHROOM4 SIDT2 SIGMAR1 SIL1 SIPA1 SIRPA SKA2 SKAP2 SLA SLC12A9 SLC15A3 SLC16A5 SLC1A4 SLC24A1 SLC25A19 SLC25A37 SLC25A44 SLC27A3 SLC2A1 SLC2A3 SLC2A6 SLC35A1 SLC39A1 SLC40A1 SLC41A3 SLC43A3 SLC44A4 SLC45A1 SLC4A1AP SLC71A2 SLC9A1 SLU7 SMAP2 SMARCC2 SMC2 SMG5 SMPDL3A SMYD4 SNAP23 SNIP1 SNRNP27 SNRPB2 SNRPG SNTB1 SNX27 SOD2 SP110 SP3 SPA17 SPAG5 SPC25 SPG7 SPI1 SPP1 SPRYD3 SPSB3 SQSTM1 SRP19 SS18L2 SSB SSBP1 SSR1 ST3GAL1 ST3GAL3 STARD10 STAT1 STAT2 STAT3 STC2 STMN3 STRBP STT3A STXBP3 SVBP SYNJ1 SYNPO2L SYVN1 TAF12 TAF5 TAF5L TAF6L TAP1 TAPBP TAX1BP1 TBC1D9B TBCA TCEAL4 TCEAL9 TDP1 TENT2 TERF1 TEX15 TFAM TGIF1 TGOLN2 THBS3 THOC7 THYN1 TIFAB TIMM9 TIMP3 TINF2 TJAP1 TLE6 TMC6 TMED1 TMEM126A TMEM128 TMEM17 TMEM205 TMEM209 TMEM38B TMEM44 TMEM45A TMEM70 TMEM87A TMEM91 TMSB15A TMTC3 TMUB2 TNF TNFAIP3 TNFAIP8 TNFRSF10B TNFSF14 TNNT1 TOMM7 TOP1MT TOP3A TOR1AIP1 TP53BP2 TP53I13 TPD52 TPP2 TPRKB TPST2 TPT1 TRAK2 TRIB1 TRIB3 TRIM36 TRIM56 TRIM66 TRIP12 TRIR TRPM2 TSC1 TSKU TSLIG1 TSLIG2 TSNAX TSPAN4 TSPAN7 TTC1 TTC14 TTC3 TTK TUBA1C TUBA4A TXLNA TXNDC17 TYW2 UBAC2 UBAP2L UBE2J1 UBE2L6 UBE4A UCHL3 UCHL5 ULK1 UPF2 UPF3A UPF3B UPP1 UQCRB UQCRH USF1 USP16 USP18 UTP11 UTP23 UTS2 VAMP5 VAT1L VBP1 VCP VEGFA VEGFB VGLL4 VIM VPS16 VRK1 VSIR WASHC3 WBP4 WDR12 WDR33 WDR43 WDR74 WSB1 XAGE1A XAGE1B XPC XPO6 XRCC2 YEATS4 YIF1A YIPF3 YJU2B YY1 YY1AP1 ZC3H12A ZC3H12C ZC3H15 ZCCHC9 ZDHHC5 ZFAND1 ZFP36L1 ZHX2 ZHX3 ZMAT3 ZNF114 ZNF121 ZNF143 ZNF148 ZNF195 ZNF22 ZNF260 ZNF277 ZNF280D ZNF318 ZNF33B ZNF394 ZNF408 ZNF438 ZNF439 ZNF480 ZNF483 ZNF670 ZNF681 ZNF721 ZNF775 ZNF786 ZNF789 ZNF821 ZNF91 ZNHIT3 ZYX
